Paper: PMC10284402
Gene lists read by software from the paper's tables and supplementary files (Rummagene). Names were converted to human gene symbols, whatever the organism studied; row order is not kept.

Column: pone.0287480.pdf-0-Row
Genes (8): PRB3, MSH5, BAG6, WHR1, GPANK1, PPT2, CLIC1, C6orf47
